Paper: PMC9467440
Source: Rummagene, which extracts columns of genes from supplementary tables. Genes are given as human symbols even where the study used another organism, and not in the table's order.

Column: DataSheet1.docx-1-Unnamed_1
Caption: Click here for additional data file
Genes (8): METTL14, METTL3, NOP2, NSUN2, NSUN4, NSUN5, NSUN7, TRDMT1
